Paper: PMC13620142
Source: Rummagene, which extracts columns of genes from supplementary tables. Genes are given as human symbols even where the study used another organism, and not in the table's order.

Column: 41467_2026_77187_MOESM3_ESM.xlsx-Supplementary_Data_8-Supplementary_Data_8_Summary_statistics_of_subgroup_differences_in_proteins; 41467_2026_77187_MOESM6_ESM.xlsx-Fig3-Fig_3a-c_Pairwise_differences_in_proteins_between_two_subgroups
Genes (728): A1BG A2M A2ML1 ABI3BP ACAA2 ACACA ACACB ACE ACE2 ACTA1 ACTA2 ACTB ACTBL2 ACTC1 ACTG1 ACTG2 ACTN1 ACTN4 ACTR1B ADAMTS13 ADARB1 ADGRB3 ADH1A ADH1B ADH1C ADIPOQ ADSL AFM AGT AHNAK AHNAK2 AHSG AKR1A1 AKR1B1 ALB ALDH1A1 ALDOA ALDOB AMBP AMPD3 AMY1A AMY2A AMY2B ANK1 ANPEP ANXA1 ANXA10 ANXA2 ANXA6 AOC3 AP2A1 AP2A2 APCS APEX1 APMAP APOA1 APOA2 APOA4 APOB APOC1 APOC2 APOC3 APOC4 APOD APOE APOF APOH APOL1 APOM ARF1 ARF3 ARG1 ARID1A ASAH1 ASL ATG9A ATP1A1 ATP5F1A ATP5F1B ATP6V1B2 ATRN ATXN10 AZGP1 B2M BCAP31 BCHE BLMH BLVRB BTD BUB1B C1QA C1QB C1QC C1R C1RL C1S C2 C3 C4A C4B C4BPA C4BPB C5 C6 C7 C8A C8B C8G C9 CA1 CA2 CACNA2D1 CACNA2D2 CALR CAMK2D CAMP CAPG CAPNS1 CARD9 CAT CD109 CD14 CD163 CD44 CD5L CDC42BPA CDC5L CDH1 CDH2 CDH5 CEACAM8 CEL CELA3A CELA3B CEP170 CFB CFD CFH CFHR1 CFHR2 CFHR3 CFI CFL1 CGREF1 CHI3L1 CHIT1 CHL1 CHMP4A CLEC3B CLTC CLTCL1 CLU CNDP1 CNN2 CNTN1 COL12A1 COL1A1 COL3A1 COL5A1 COL6A1 COL6A3 COLEC11 COMP COPB1 CORO1B CP CPB1 CPB2 CPM CPN1 CPN2 CPS1 CRP CRTAC1 CS CSE1L CSN1S1 CST3 CTSD CTSL CTTN CUL4A CUL4B CXADR CYB5R2 CYFIP1 DBH DCPS DCTN1 DDX46 DECR1 DPP3 DPP4 DSC1 DSG1 DSP DYNC1H1 DYSF ECM1 EEF1A1 EEF1A2 EEF2 EFEMP1 EHD1 EIF3A EIF4A1 EIF4A2 EIF4G1 EIF5B ELOC EMC1 EMILIN1 ENO1 ENO2 ENO3 ENPEP ENPP2 EPB42 EPCAM EPPK1 EPRS1 ERAP1 ERAP2 ESD EZR F10 F11 F12 F13A1 F13B F2 F5 F9 FARSA FASN FBLN1 FBN1 FBN2 FCGBP FCGR3A FCGR3B FCN2 FCN3 FDX1 FERMT3 FETUB FGA FGB FGG FLNA FLNB FLNC FN1 FTL FUBP1 FUBP3 G6PD GAA GALE GANAB GAPDH GAS6 GATM GC GCLC GDI1 GDI2 GFAP GGH GGT1 GIT1 GK GK3 GMPS GNA13 GNAI2 GP1BA GPI GPLD1 GPX3 GSN GSPT1 GSPT2 GSTM1 GSTM2 GSTM4 GSTP1 H1-0 H1-5 H2AC11 H2AC12 H2AC14 H2AC25 H2AC4 H2AC6 H2AC7 H2AJ H2BC11 H2BC17 H2BC21 H2BC3 HABP2 HBA1 HBB HBD HBE1 HBG1 HBG2 HBZ HCK HDHD2 HELZ2 HES7 HEXB HGFAC HK1 HK2 HK3 HMBS HMOX1 HNF4A HNRNPC HNRNPL HNRNPM HNRNPUL1 HP HPR HPX HRG HRNR HSP90AA1 HSP90AB1 HSP90B1 HSPA1A HSPA1B HSPA1L HSPA5 HSPA8 HSPA9 HSPD1 HSPG2 HSPH1 ICOSLG IDH1 IDH3G IGFALS IGFBP2 IGFBP3 IGLL1 IGLL5 IL6ST INTS4 IQGAP1 IRGQ ITGAL ITGB2 ITIH1 ITIH2 ITIH3 ITIH4 JCHAIN JUP KHSRP KIT KLKB1 KNG1 KPNB1 KRT1 KRT10 KRT13 KRT14 KRT15 KRT16 KRT17 KRT18 KRT19 KRT2 KRT20 KRT25 KRT27 KRT28 KRT3 KRT4 KRT5 KRT6A KRT6B KRT6C KRT7 KRT72 KRT73 KRT75 KRT76 KRT77 KRT78 KRT79 KRT8 KRT81 KRT83 KRT85 KRT86 KRT9 L2HGDH LAMA5 LAMB2 LAMC1 LAP3 LBP LCAT LCN2 LCP1 LDHA LDHB LGALS3BP LMNA LNPK LOC102723407 LPA LRBA LRG1 LRP1 LRPPRC LTA4H LTF LUM LYVE1 LYZ MACF1 MAN2A1 MAP1B MASP1 MASP2 MBL2 MCAM MED30 METTL18 MFGE8 MGLL MINPP1 MMP2 MMP8 MMP9 MNDA MPO MRPS25 MSH2 MSL1 MSN MST1 MTHFD1 MTREX MVP MX1 MYH10 MYH11 MYH14 MYH9 MYL12A MYL12B MYL6 MYL9 MYO1A MYO1B MYOF NAP1L1 NAXE NCAM1 NDUFAF3 NID1 NID2 NME1 NNMT NONO NPM1 NRP1 NSF NUCB2 NUCLEOLIN NUMA1 NUP133 NUP98 NXF1 OGDH OIT3 OLFM1 OLFM4 ORM1 ORM2 OXCT1 P4HB PAICS PAM PANK4 PAPSS1 PARK7 PCBP2 PCCB PCOLCE PCYOX1 PDHB PDIA3 PEBP1 PEPD PFKL PFKM PFN1 PGAM1 PGD PGK1 PGLYRP2 PGM1 PI16 PIGR PKM PLEC PLG PLS3 PLTP PLXNB2 PNP POF1B PON1 PON3 POSTN POTEE POTEF POTEI PPBP PPIA PPIB PPM1F PPP1R9B PRB3 PRCP PRDX1 PRDX2 PRDX6 PRG4 PRKDC PROC PROS1 PROZ PRSS1 PRSS2 PRSS3 PSMA1 PSMA4 PSMA7 PSMB1 PSMC5 PSMD8 PTGDS PTPRA PTPRF PTPRG PTPRS PZP QNG1 QSOX1 RAB11A RAB11B RACK1 RAD23B RBP4 RCN1 RDX RMC1 RNF40 RNPEP RPIA RPN1 RPS27A RPS3 RTCB RTN4RL2 S100A8 S100A9 SAA1 SAA2 SAA4 SAE1 SAMHD1 SBSN SCIN SCRIB SELENBP1 SELENOI SELENOP SELL SEMG2 SEPTIN2 SEPTIN7 SERPINA1 SERPINA10 SERPINA11 SERPINA2 SERPINA3 SERPINA4 SERPINA5 SERPINA6 SERPINA7 SERPINB1 SERPINB12 SERPINB6 SERPINC1 SERPIND1 SERPINE1 SERPINF1 SERPINF2 SERPING1 SET SEZ6L2 SF3B1 SF3B2 SFN SGPL1 SHBG SIRPB1 SKIC3 SLC35B2 SLC4A1 SLC4A2 SMARCA4 SMPD4 SND1 SNTB2 SNX27 SPARCL1 SPG11 SPP1 SPTA1 SPTAN1 SPTB SPTBN1 SSB STAT1 STXBP5 SUCLG2 SYNE1 SYNPO2 SYTL1 TAGLN TALDO1 TANGO2 TBCD TCF20 TCP1 TF TFAM TFRC TGFBI TGM3 THBS1 THBS2 THBS3 THOC6 TIMM44 TKT TLN1 TMEM198 TMEM256 TMSB4X TNC TNS1 TNS2 TNS3 TNXB TOLLIP TP53I3 TPD52L2 TPM3 TTR TUBA1A TUBA1B TUBA1C TUBA3C TUBA3D TUBA3E TUBA4A TUBA4B TUBA8 TUBB TUBB1 TUBB2A TUBB2B TUBB3 TUBB4A TUBB4B TUBB6 TXNDC5 TYMP UBA1 UBA52 UBAP2L UBB UBC UFD1 UGGT1 UGGT2 UGP2 USO1 USP14 VARS1 VASN VASP VCAM1 VCAN VCL VCP VIM VNN1 VPS13C VPS25 VTN VWF WARS1 WDR1 WDR7 XPO1 YWHAB YWHAE YWHAG YWHAH YWHAQ YWHAZ ZC3HAV1 ZCRB1 ZFYVE19 ZNF512B

Column: 41467_2026_77187_MOESM3_ESM.xlsx-Supplementary_Data_9-Supplementary_Data_9_Partial_Spearman_s_correlations_between_subgroup_differed_proteins_and_clinical_analytes; 41467_2026_77187_MOESM6_ESM.xlsx-Fig3-Fig_3d_The_sex-adjusted_pSc_between_subgroup-differed_proteins_shown_in_the_left_heatmap_and_clinical_measurements
Genes (20): A2M APOD APOE APOF C3 CFH HBA1 HBZ IGFBP2 METTL18 MFGE8 NAP1L1 PRG4 SERPINF2 SHBG TAGLN TUBA4A VTN YWHAH YWHAQ

Column: 41467_2026_77187_MOESM3_ESM.xlsx-Supplementary_Data_20-Unnamed_2
Genes (103): ABO ADAMTS9 ADCY5 ANK1 ANKRD55 AP3S2 ARAP1 ARL15 ASAH1 AUTS2 BDNF C2CD4A CDKAL1 CENPW CILP2 CLEC14A CMIP CTRB2 DGKB DMRT2 EFR3A ENPP3 ETV1 FAF1 FOXA2 FTO GCKR GDAP1 GIPR GLIS3 GLP1R GNPDA2 GRB14 HHEX HIVEP2 HMG20A HMGA1 HMGA2 HMGCR HNF1A HNF1B HNF4A HSD17B12 IGF2BP2 IKZF2 IRS1 JADE2 KCNJ11 KCNQ1 KIF9 KLF14 KLHL42 KSR2 LPL LYPLAL1 MACF1 MAP2K5 MBNL1 MC4R MNX1 MOB1B MTNR1B NF1 NRXN3 NUP133 NUS1 PARP8 PAX4 PCSK1 PEPD PGM1 PIM3 PITPNC1 PNPLA3 POU5F1 PPARG PRC1 PTCH1 PTEN PTF1A RASA4 RBMS1 REPS1 RGMA SIN3A SIX3 SLC16A11 SLC30A8 SLX4 SPRY2 STEAP1 TCF7L2 TFAP2B TLE1 TLE4 TMEM154 TRAF3 UBE2E2 VWA5B1 WNT7B ZBED3 ZFHX3 ZNF703

Column: 41467_2026_77187_MOESM3_ESM.xlsx-Supplementary_Data_21-Unnamed_1
Genes (5): ABCG1 PHOSPHO1 SOCS3 SREBF1 TXNIP
